Source: Rummagene, which extracts columns of genes from supplementary tables. Genes are given as human symbols even where the study used another organism, and not in the table's order.

Genes (58): AGRN BDNF CCL13 CCL22 CCL4 CCL5 CD274 CD40LG CD63 CHI3L1 CRP CST3 CX3CL1 CXCL10 CXCL11 CXCL2 FABP3 FCN2 GFAP IFNB1 IFNG IGFBP7 IL12B IL13RA2 IL16 IL17F IL17RA IL17RB IL18 IL33 IL33R IL34 IL6R IL7 IL9 KITLG KLK6 LGALS9 MAPT MDH1 MMP3 MPO NPTXR NPY PGF POSTN RUVBL2 SLIT2 SMOC1 SNCA SOD1 SQSTM1 TAFA5 TIMP3 TNF TNFRSF21 VCAM1 VEGFA
Column: ALZ-22-e71179-s001.docx-2-Protein

Genes (51): AGRN CCL13 CCL2 CCL23 CCL24 CCL7 CD3E CD40 CD63 CD83 CRP CST3 CX3CL1 FABP3 FOLR1 GFAP ICAM1 IFNL1 IFNW1 IL12B IL13 IL1R1 IL2 IL33 IL4 IL5 IL6 IL9 KITLG KLK6 KLRK1 LGALS9 MSLN NPY REST RUVBL2 S100B SOD1 SQSTM1 TAFA5 TNF TNFRSF1A TNFRSF1B TNFRSF21 TNFRSF8 TNFSF14 TNFSF4 TNFSF9 TREM2 UBB VEGFA
Column: ALZ-22-e71179-s001.docx-3-Protein

Genes (20): CCL14 CCL23 CCL24 CD83 CHI3L1 CSF1 CX3CL1 GFAP IL17A IL1R1 IL2RB IL4 IL5 IL6 KLRK1 MSLN TNFRSF1A TREM2 UBB VCAM1
Column: ALZ-22-e71179-s001.docx-4-Protein

Genes (87): AGRN BDNF CCL13 CCL2 CCL22 CCL23 CCL24 CCL4 CCL5 CCL7 CD274 CD3E CD40 CD40LG CD63 CD83 CHI3L1 CRP CST3 CX3CL1 CXCL10 CXCL11 CXCL2 FABP3 FCN2 FOLR1 GFAP ICAM1 IFNB1 IFNG IFNL1 IFNW1 IGFBP7 IL12B IL13 IL13RA2 IL16 IL17F IL17RA IL17RB IL18 IL1R1 IL2 IL33 IL33R IL34 IL4 IL5 IL6 IL6R IL7 IL9 KITLG KLK6 KLRK1 LGALS9 MAPT MDH1 MMP3 MPO MSLN NPTXR NPY PGF POSTN REST RUVBL2 S100B SLIT2 SMOC1 SNCA SOD1 SQSTM1 TAFA5 TIMP3 TNF TNFRSF1A TNFRSF1B TNFRSF21 TNFRSF8 TNFSF14 TNFSF4 TNFSF9 TREM2 UBB VCAM1 VEGFA
Column: ALZ-22-e71179-s001.docx-5-Protein

Genes (21): AGRN CCL19 CCL4 CD63 CHI3L1 CRP CXCL2 FCN2 FGF21 GFAP IL17F IL17RB IL1B IL6R LGALS9 MAPT MDH1 SMOC1 SPP1 VCAM1 VEGFD
Column: ALZ-22-e71179-s001.docx-6-Protein

Genes (19): ACHE CCL14 CCL23 CHI3L1 CSF2 CXCL5 ENO2 FLT3LG GFAP IL10RB IL16 IL18BP IL5 IL9 KITLG TNF TNFRSF1A TNFSF9 UCHL1
Column: ALZ-22-e71179-s001.docx-7-Protein

Genes (10): AGRN CHI3L1 ENO2 GFAP IL16 LGALS9 MAPT SMOC1 UCHL1 VCAM1
Column: ALZ-22-e71179-s001.docx-8-Protein

Genes (6): CD4 KLK6 NTF3 PGF POSTN SMOC1
Column: ALZ-22-e71179-s001.docx-10-Protein_name

Paper: PMC12856377
